Paper: PMC9310257
Source: Rummagene, which extracts columns of genes from supplementary tables. Genes are given as human symbols even where the study used another organism, and not in the table's order.

Column: jitc-2022-004892supp008.xlsx-2_Mutation_profiles_and_xCELL-Gene
Genes (48): PRKDC, DCHS2, USH2A, LRP1B, COL11A1, PBRM1, ZAN, HERC2, ALMS1, MUC19, ZFHX4, IDH1, ARID2, DNAH9, HUWE1, ARID1A, ABCA13, LRTM3, MUC5B, TTN, FLG, SYNE1, FBN2, KRAS, HMCN1, LRP2, MUC16, TP53, TENM4, SPEG, PCLO, EPHA2, COL6A3, FLNC, XIRP2, FN1, FAT3, OBSCN, DNAH5, ADGRV1, RYR1, IDH2, KMT2C, UBR5, RYR2, PLEC, PXDN, BAP1

Column: jitc-2022-004892supp008.xlsx-5_MDSC_signature_up_genes-MDSC_up_gene_signature
Genes (35): TLR4, CST7, CTSG, IL18R1, CSF3R, MMP8, NFAM1, JAK2, IRAK4, CKLF, SYK, TOLLIP, MMP9, DEFA4, FKBP1A, IRAK3, IL10RB, LTB4R, CXCL16, IRAK2, CTSC, MYD88, IL17RA, NCF4, CD24, NFKBIA, TNF, MPO, CD177, MMP25, TLR5, IL4R, CD14, STAT5B, ELANE

Column: jitc-2022-004892supp006.xlsx-3_Immunological_signatures-Innate_immunity
Genes (28): CLEC7A, STING1, TICAM1, NLRP12, TLR4, RIGI, CLEC4E, TLR7, PYCARD, MAVS, TLR9, IFIH1, TLR1, IRF3, TLR5, MYD88, NLRP3, TLR8, TLR3, TLR10, CD209, CLEC10A, TLR6, NLRP6, CGAS, AIM2, CLEC6A, TLR2

Column: jitc-2022-004892supp006.xlsx-3_Immunological_signatures-T_effctor
Genes (5): PRF1, IFNG, GZMA, EOMES, CD274

Column: jitc-2022-004892supp006.xlsx-3_Immunological_signatures-MHCI
Genes (7): HLA-F, B2M, HLA-C, HLA-A, HLA-B, HLA-G, HLA-E

Column: jitc-2022-004892supp006.xlsx-3_Immunological_signatures-MHCII
Genes (8): HLA-DRB1, HLA-DQA2, HLA-DRB5, HLA-DPB1, HLA-DPA1, HLA-DQB1, HLA-DQA1, HLA-DQB2

Column: jitc-2022-004892supp006.xlsx-3_Immunological_signatures-MDSC
Genes (38): CXCL12, ITGAM, STAT1, CXCR2, CD34, TNF, ARG1, FUT4, CD38, CXCR4, NOS2, IDO1, PDCD1, STAT5A, IL4R, S100A9, S100A8, STAT3, ANPEP, FOXP3, PTPRC, CD80, CSF2, CCL2, CD274, CD33, CCR2, CXCL8, CEACAM8, CD14, ITGAX, IL10, TGFB1, TLR4, CSF3, CSF1R, ENTPD1, TLR3

Column: jitc-2022-004892supp006.xlsx-3_Immunological_signatures-M2_M1_macrophage
Genes (20): CD5L, MERTK, ITGB5, CXCL9, CXCL11, C1QA, RENBP, CFP, CXCL10, FCGR3A, C1QB, HRH1, C1QC, TNIP3, CCL8, PILRA, NPL, CD40, SLAMF1, PDCD1LG2

Column: jitc-2022-004892supp006.xlsx-3_Immunological_signatures-Myeloid_inflammation
Genes (6): IL6, CXCL1, CXCL3, CXCL8, CXCL2, PTGS2

Column: jitc-2022-004892supp006.xlsx-3_Immunological_signatures-Proinflammation
Genes (9): CXCL12, PTGS2, CXCR4, IL18, IL6, IL1B, IL12A, IL1A, TNF

Column: jitc-2022-004892supp006.xlsx-4_PTGS2_correlation-CP_CI-Gene
Genes (25): CSF3, CD8A, CCL2, PTGS2, GZMB, CCL5, CXCL2, PRF1, CXCL10, IL12B, CXCL8, IL1A, CXCL9, CXCL11, TBX21, IL6, VEGFA, IL12A, IL1B, STAT1, CXCL1, GZMA, EOMES, CD8B, IFNG

Column: jitc-2022-004892supp001.xlsx-2_633_TME_genes-Gene
Genes (628): SLC25A24, NDUFS5, SPIB, ADAMDEC1, CFL1, ADGRF5, IARS2, FYB1, CCR8, ADAMTS2, GAGE2A, ISM2, HAUS3, CYFIP1, ADGRE1, ANTXR1, LILRB4, TPSAB1, STAT5B, CCL14, PSMD4, FKBP4, COL14A1, APP, NFKBIA, DPT, ZAP70, CDKN3, F13A1, CEP68, THBS2, SORL1, IL1RN, ALCAM, MME, CMKLR1, NID2, FUT5, SLC30A5, PCSK5, CYP1B1, GM2A, WDFY3, PLCL1, VPS35L, CYBRD1, PDE2A, PODXL, TPP1, CD63, ABCD1, TFEC, GNG11, BCL2, NTRK1, KIT, PDGFRL, ARSB, CD163, XCL2, C1S, CCDC87, KANK2, HS3ST2, ALK, RGL2, CLDN11, FKBP2, ULBP1, MAOB, TM4SF18, GPSM3, VWF, SCAMP2, ST3GAL1, ZBP1, TNFRSF11A, SLC7A7, FOSL1, EGFL7, CPA3, BTN2A2, COL6A2, CSF3R, TSPAN18, FLT4, SNX1, LUZP4, C1R, KCNJ5, ANKRD55, LILRB5, UBA52, CALB2, CD6, CTBS, CDS2, LAIR1, MGAM, SPG21, VWA5A, HIGD2A, FXYD6, SMG5, G0S2, RAMP2, DOCK9, EXOC1, ADARB1, CNPY4, FZR1, LTBP2, SERPINF1, CPE, CDC14A, JUP, TEX264, FCRL2, NCR1, MSC, MEFV, BCAS2, COL6A3, FCER1A, HSPG2, PDGFRB, SLC24A3, ATL2, S100A14, SIK1, FOXP3, NOS3, MYL1, ACAP1, CDC5L, FCRL4, TAGLN, ECSCR, EMCN, MS4A4A, COL4A1, RASA4, BUD31, ARMH3, CWF19L1, ACTN4, TPM1, DIPK2B, TPST1, MARCKSL1, ROBO4, SON, F2RL3, FGF7, AMOTL2, COL6A1, CD109, TXK, MED31, MGST1, ATP6V0D1, S100A12, TLR9, GFPT2, RNF128, LIN28A, CFLAR, CRTC2, ASGR1, FXYD7, INPP4B, CTSG, GLB1, JAK3, NKTR, FAP, LIMS3, PRCP, ISLR, BLTP1, MMP2, VCAM1, LTK, RNGTT, VPS35, PSG11, RAB7A, ERG, HPGD, ADCY9, SULF1, STX18, SPOCK1, CANX, COXFA4, GDAP2, SMR3B, AKT3, TCL1A, HAMP, TMEM119, MFAP5, B3GNT3, SOX5, NFATC2IP, AMPD1, TIMM8A, ZNF521, TNFRSF17, JMJD6, SDS, ATP10D, LUM, SLC18A2, MSR1, MATN2, RRH, MMP15, COMMD9, PICK1, CD1D, TACSTD2, IL21R, ADCY3, IFNAR1, VPS53, IGF2, GPR146, GLUD1, PABPC4, RCN3, SETD2, PNPLA6, GFOD2, SCG2, KIR2DL1, SVEP1, ACSM5, HEXB, HIVEP2, MLPH, GABARAP, MPO, MS4A1, CPXM1, TSPO, PODN, ESAM, ADAM15, BST1, HYAL2, CREB1, RARRES2, SLCO2A1, CD8A, COL5A2, DBI, ACTG1, MBP, PIEZO1, CD3E, ENPP1, CASP8, PCM1, CBLC, CCDC88A, CYLD, TRIB2, PLVAP, MICB, ADGRL4, TMEM184C, SLC22A4, TNFRSF10C, NR0B1, ADCYAP1, AQP3, CEACAM3, TOX4, FCAR, VASN, GJB4, PCOLCE, NCKAP1L, LAMP2, ZC3H3, FCER1G, APBB2, TMEM70, SPN, TREM2, CFP, STX16, CA12, MFAP4, TMBIM6, KIR3DL2, CMA1, HLA-DPB1, TPP2, SLC25A37, SDCBP, ATM, RPP38, DCN, PLAC9, APOLD1, UBXN6, MYCT1, RARA, CXCL14, KLRC1, H3C1, ITGAX, TBXA2R, USP36, TGFBR2, TPM2, GDPD5, SNX2, SLC35E1, NOP10, TSLP, BTNL8, ATP6V1C1, C19orf53, PRRX1, PLXDC1, CD7, CAMP, LAMP1, FCGR3B, ALDH1B1, CD81, IL3RA, ZNHIT3, MXRA8, AMBN, IGFBP5, PTGS1, SIGLEC6, CXCR5, HLA-DPA1, YBX2, PITPNA, FGR, SPATS2, TECPR2, MCM3AP, CD1C, FKBP15, CD34, PRX, CDH5, DAPP1, CAVIN2, ID1, ABI3BP, OLFML3, OLFML2B, FDX1, CCL22, FUT4, SGMS1, MRC2, HSPB6, P2RX7, PDE4B, MALL, COL1A1, SIGLEC1, TRPV6, ARL8B, EFNA1, F3, LONRF3, CYP4F3, ZNF205, SKI, PQBP1, JOSD1, XCL1, FBLN1, THBD, TAL1, KIR3DL1, PNOC, MYO9B, ADAM12, MAP3K1, CLCN5, SLC39A1, PHC3, GUSB, CKAP4, CRTC3, PPP4R3A, COL1A2, KDM4C, PAPSS2, CCR7, FLT3LG, CERT1, MAPRE3, ATP6V0A1, ABCC4, AFAP1L1, SLC7A6, CLDN5, STAT5A, COX4I1, ANXA5, SPP1, RGS16, ARHGEF11, IGFBP6, OS9, ZNF747, HADHB, CABIN1, UNC50, ITIH2, PPM1H, RAB25, HPSE, PDCD6IP, RUNX2, NPDC1, CRISPLD2, CNPY3, ASGR2, C1QA, ADAM33, CD101, CLEC10A, ATP2A2, SCARA3, GATA2, ELK3, MMRN1, RRP8, LILRB2, CCR5, TCTN3, MARCO, APOL3, ATP6V1B2, SEMA3A, RBP1, TNFAIP1, USP9Y, CD9, GGA1, CXCL12, PRSS8, PDGFRA, GPR15, MTMR14, FBLN5, LIMD2, PLCG1, CCDC80, SLC31A1, MMRN2, NFATC4, MS4A2, STX4, TNKS2, ICAM2, BTBD1, DSC1, ACTA2, PDLIM4, ATF7IP, RHOJ, RNF7, CD160, CD8B, DAZAP2, HAPLN3, MS4A5, CCR2, LIME1, CHMP7, RAI14, ARHGAP10, TBCD, UPK3A, CD19, TBC1D9B, FGF18, ANGPT2, PTPRB, KCNJ15, CCN2, PLA2G4C, NOL11, NDUFA1, HPS1, POGK, ACP2, SLC38A7, KIRREL3, KDR, FOXP1, ITGB4, SMAD1, LYVE1, MOGAT2, ALPL, POLR2J2, ANKFY1, ANXA1, FHL2, THY1, CD93, C3, ECE1, PSPC1, SFN, C3AR1, F8, RIN2, GZMM, DDX17, SYT15, DNASE2B, TEK, KLRG1, KLF12, SSR4, AP1M2, CSF2, SLC66A1, CD55, CD248, CA14, SSR1, TGM2, PDGFA, PCIF1, DDX24, TIE1, CGRRF1, FABP4, GORASP1, BLK, SMCP, PPM1F, CDK5RAP1, PRG2, CLEC1A, HTR1B, UBA5, ADCY4, PCNX1, REPS1, HES2, OMG, SLC17A4, IFI16, IFT38, COL3A1, SIGLEC5, TSPAN7, FLI1, PALLD, CD72, S1PR1, FEZ1, RAMP3, LPAR1, ZNF528, PLEKHM2, SNRPN, HDC, CEACAM8, HEXA, CREBZF, SNX5, MYC, PTGIS, NECTIN2, PRELP, KIR2DL3, CD1E, TBC1D5, TRAF3IP3, EEF1D, HSPH1, IL32, UBASH3A, AICDA, ELN, RNMT, HSPA4, FTL, AGGF1, LDB3, GPR52, TCTN2, EWSR1, NGDN, LOX, SETD7, VSIG4, HPGDS, NFATC3, H4C6, TSPAN15, TFPI, AOX1, CCNA2, FCRL6, SS18L2, FPR1, PDPN, HLA-DMB, FBN1, LDB2, PKP4, ARHGAP29, CREB5, CLCN7, SLAMF8, TINAGL1, IKZF1, DYSF

Column: jitc-2022-004892supp001.xlsx-3_170_genes_annotation-Gene
Genes (169): PLEKHM2, INPP4B, TSPO, ANKFY1, ST3GAL1, CCDC88A, TGFBR2, DOCK9, RIN2, MALL, HPGD, STAT5A, ATP2A2, APOLD1, FTL, C3, CTBS, CLEC10A, MOGAT2, MLPH, ADAM12, TSPAN7, KDR, HAPLN3, ITGAX, LONRF3, SLC7A7, BCL2, MFAP5, CNPY3, DPT, ANXA1, PDGFA, HPSE, PLAC9, ADAM15, CCNA2, GM2A, DIPK2B, RAMP3, FXYD6, SFN, COL14A1, B3GNT3, ARHGAP29, FHL2, ANGPT2, ACTG1, SLC17A4, ITGB4, CCDC87, MARCKSL1, JMJD6, ARL8B, PCSK5, FAP, RAMP2, EMCN, ACTN4, KIRREL3, FOSL1, ITIH2, ADCY9, TINAGL1, RUNX2, MED31, LAMP2, CD1E, CD72, GLB1, KANK2, S1PR1, VPS35, COL6A3, RNF7, ZNF747, TREM2, RARRES2, RGS16, ATL2, MICB, CFL1, ERG, HEXA, TMEM119, HTR1B, LOX, SPP1, MAOB, FCER1A, NFATC2IP, PLVAP, CD109, CLCN5, CAVIN2, FCRL2, ELK3, RAI14, CEP68, GABARAP, NECTIN2, SNRPN, CD93, GJB4, IL1RN, BUD31, SLCO2A1, PALLD, CD9, CANX, ASGR2, SETD2, TPM2, TBXA2R, PLXDC1, TGM2, CREBZF, IGFBP6, ADGRL4, TEK, HADHB, PLA2G4C, POLR2J2, RAB7A, TACSTD2, CPA3, TRIB2, SLC25A37, RNGTT, CREB5, SCAMP2, PRX, PTGS1, CD1C, SLC66A1, COXFA4, MTMR14, CD34, ABCC4, ALDH1B1, SDCBP, FGR, STX18, SCG2, LDB3, CA12, CEACAM3, SEMA3A, ANXA5, TPST1, CD160, SYT15, CXCL12, G0S2, DAPP1, F3, ANKRD55, CD55, NKTR, CBLC, MARCO, PDLIM4, HSPH1, HIVEP2, ECSCR, MYO9B, JUP, CALB2, PDCD6IP
